Gene lists read by software from the paper's tables and supplementary files (Rummagene). Names were converted to human gene symbols, whatever the organism studied; row order is not kept.

Genes (23): GAD2, LAMC3, PDGFRB, GABBR2, VWF, NDRG2, MBP, EGFR, SOX2, MYO1B, PTPRZ1, PECAM1, GABRB3, IL1B, GRIP1, PTPRC, CD163, S100B, MOG, RBFOX3, ALDH1L1, ST18, ANGPT2
Column: 41698_2022_294_MOESM3_ESM.xlsx-Supplementary_Table2-Supplementary_Table_2_Cell_type_marker_differential_expression_analysis
Caption: either a control (n = 2) or treatment (n = 2) group (Supplemental Table **1**)  Supplementary Tables 1-17

Genes (494): ADGRA3, THRA, RASSF8, XRCC2, CDC42SE2, SOX4, SGK3, ATAD2, RAB27B, INSIG2, RALYL, TTK, TMEM131, PRAG1, DSCAM, LRBA, LIN9, LRPPRC, ARL4C, HMGN2, ZNF385D, RORA, NFIA, TCF4, CHST11, DUSP6, MRPS6, KDM7A, CLIP2, ONECUT1, CAMK2G, CHODL, ARHGAP26, KLHL4, CDKN2A, PLCB1, GPSM2, ATP8A1, SP100, ARIH1, F3, ROBO2, SND1, UBC, COPA, MEOX2, TRIO, SEC31A, ATP13A4, HSP90AA1, AHI1, BNIP3L, ITFG1, GAP43, GAPDH, FTH1, MYO1E, ZEB1, NEDD4L, ADK, PUM1, SRSF6, TPCN1, PRRX1, WEE1, TNKS, TMTC1, CCNT2, IFI44, DTL, FMN2, GRID2, WLS, CLU, NDRG1, STARD13, NDC80, NAV3, ANKS1A, AGAP1, PDE4DIP, KCND2, IMMP2L, DCC, UBL3, DLC1, PRICKLE2, RASAL2, ADGRL2, FTL, NR6A1, PDE3A, SAT1, PLCL1, PPM1B, SMARCC1, SEMA5B, SGSM2, PCBD2, CRYBG3, EIF2AK2, PSMB7, AZIN1, DDX1, UBE2E2, ZNF106, CDK5RAP2, TBCK, RERE, PBK, RRM1, IQGAP1, DENND4A, APBB2, EMP1, REPS1, PAXBP1, PDS5B, TMEM41B, EBF1, ADAMTS9, TMEM178B, BDP1, NUSAP1, NAV1, CENPU, FAM13A, TRA2B, TNRC6A, EXO1, SCFD2, FOXO3, MAPK10, KDM3A, LPP, PPIA, LYST, EP400, P4HA1, SPATS2L, STAT1, NF1, CDK19, ADM, CHEK1, TUBA1B, LRRC4C, KIF2A, TCF7L1, SMS, SOX5, CLASP2, NAV2, FGFR1, PPARGC1A, HDAC2, PPP2R5A, GPR158, CDCA8, HMMR, TENM2, MND1, ADAM19, HSPA5, LSAMP, ZSWIM8, BCAR3, MACROD2, ELL2, NPNT, PAPOLA, ALDH1L1, NR3C1, PDE3B, ARHGEF28, PLCH1, ANXA2, IGFBP5, CRB1, FRMD6, SNX25, CALCRL, PDHX, SORBS1, GRHL1, ASPM, GAS2L3, GLIS3, ELAVL2, MAP3K5, WDR43, CAPZA2, RAI14, TBCD, CALM1, RFX7, CPNE5, RACGAP1, CHI3L1, CALD1, QKI, FOXP1, PRKDC, ILF3, RNF19A, UBB, BMP2K, UTY, SPARC, ROR1, E2F3, PDE8A, HS3ST3A1, SAMD4A, LMO7, GRB10, NEIL3, MFHAS1, KDM4B, SH3RF3, RBMS1, PIK3C2A, KIF23, XPO1, MYO6, RPS8, DBF4, FHL1, BICD1, POLA1, SYT1, PDK1, TRA2A, RAB3GAP1, SLC8A1, IGF1R, FAM110B, PAM, E2F1, MON2, ZNF462, PDE4D, HSP90AB1, DTNA, COL6A1, PTPRK, IL1RAP, DENND2A, ZNF704, RFX3, SH3BP4, MCC, MAP2, PRKN, MXI1, PARP8, RUNX1T1, STOX2, BMAL1, JAKMIP2, ARHGEF4, UST, DDAH1, CEP85L, NAALADL2, ZHX2, ETV6, SOX9, THSD7A, ADAM9, ROBO1, ACSL3, DIAPH3, PGK1, CCDC91, RUNX1, RREB1, NUCKS1, PLEKHH2, CKB, BPTF, COL6A2, DPYSL3, KIF5C, CREB5, FEM1C, HNRNPLL, CPQ, ANKRD28, PTN, COL25A1, ADGRB3, KMT2E, WWTR1, PBX1, MYCBP2, WIPF2, DPYD, SPSB4, SUGP2, NR3C2, CD44, PNISR, KIF15, ST6GAL1, BACE2, THRB, DSEL, YY1, PTPRE, FAP, SETBP1, LIFR, ACO2, MECOM, CAPN2, GPM6A, ITGA7, SMC4, SDK1, SMCHD1, AR, HOXD10, POFUT3, HOXD11, MYBL2, TSHZ2, STK17A, ZHX3, GLUL, ARHGAP5, FGD4, LGR4, IKZF2, SLC25A40, TNIK, JUN, HIP1, HMBOX1, FOXJ3, AKAP7, ENO1, MYO5C, TRIM22, MPHOSPH9, RNF180, CNKSR3, RPS6KA3, PTPRG, RIMKLB, TMSB4X, RTN4, CKAP2, CENPO, OS9, PBX3, EVA1C, TEAD1, PDGFRA, FOXP2, EWSR1, DNMT1, ARHGEF2, FSTL1, SLC2A3, CHIC2, SUCO, SPRY1, AMD1, ARRDC3, ARL15, ZNF423, GAB1, NSD2, ZIC1, TROAP, NAMPT, PPP1R9A, SBF2, LAPTM4B, SLC25A13, PHYHIPL, CDK6, CTNND2, THOC2, CDK4, SATB2, HELZ, PTMA, IKBIP, FOXM1, DPF3, FRMD5, BUB1, HNMT, CACNG4, CHD2, TNC, ENY2, PDE1A, CAMK2D, PRICKLE1, ANK2, LEF1, ERC2, PDGFC, ADAMTS6, ST7, RGS3, FGF1, UHRF1, BAZ2B, ATP1A2, FUS, TMOD1, MAP4K5, BBX, CHAF1A, NPAS3, HNRNPM, GALNT18, DOCK10, PID1, KCNMA1, WWC1, MAML3, MEIS1, DLG1, RASGEF1B, POLE, PKN2, ANXA1, EIF4H, ZFHX4, COG6, RPL13, GATAD2B, MARCKS, ZNF608, AFF4, SASS6, MYBL1, CUX1, VEGFA, TOP2A, MYH9, E2F7, RBPMS, NRP2, PABPN1, SNX13, TMSB10, POU2F1, CBFA2T2, PRR11, XRN1, RFTN2, APOE, VAV3, SPC24, NRCAM, CBLB, ECT2, CHD7, ERBIN, COL4A2, SLC1A3, CENPF, BNC2, CNTNAP3B, DENND5A, PLOD2, NFIB, CCDC150, NEBL, CLSPN, HBP1, JARID2, TENM4, COL5A3, PIAS1, EP300, ATP1B1, TSPAN9, ACTB, ERO1B, CCDC80, NPAS2, REV3L, AHCYL1, CHL1, ITPR2, FUT9, ACTN2
Column: 41698_2022_294_MOESM3_ESM.xlsx-Supplementary_Table3-Unnamed_1
Caption: either a control (n = 2) or treatment (n = 2) group (Supplemental Table **1**)  Supplementary Tables 1-17

Genes (485): FGF1, SNX13, ETV6, TSPAN9, RREB1, HNRNPLL, STK17A, CALM1, FTL, TMSB10, CKB, TNIK, NPNT, PCBD2, GAP43, MCC, AKAP7, PBX3, SETBP1, CHAF1A, POFUT3, EIF4H, STOX2, PAM, ATAD2, GRID2, SMS, SPSB4, DNMT1, TRA2A, PDE3A, CLIP2, CHST11, ERC2, HS3ST3A1, MAPK10, DDX1, HOXD11, ANKRD28, RPL13, MAP2, KDM4B, CTNND2, CDK6, DBF4, IQGAP1, MEOX2, SLC25A40, CHI3L1, MECOM, SPARC, PPM1B, KIF23, TMEM41B, ZNF385D, HDAC2, FOXJ3, TRA2B, FGD4, CAPZA2, E2F3, RNF19A, PRKN, WWC1, CBLB, SDK1, ROBO1, CPNE5, TOP2A, TMTC1, DLG1, ARHGEF4, HIP1, HOXD10, NEBL, PRICKLE1, HNRNPM, SUCO, FEM1C, RAI14, ANKS1A, PDGFRA, BPTF, PIK3C2A, TUBA1B, ANXA1, TCF7L1, ZFHX4, KLHL4, CCDC80, AGAP1, LPP, PTMA, FOXP1, TNRC6A, BNC2, XPO1, RACGAP1, ROR1, ZIC1, ERBIN, RALYL, FUS, PDE8A, GLIS3, CHEK1, THSD7A, SRSF6, ADAMTS9, RAB27B, PNISR, RORA, EP400, RNF180, CAMK2G, XRN1, NAV3, CREB5, STAT1, PDE3B, DENND4A, HMMR, CRB1, GAPDH, FSTL1, CALD1, ITGA7, RFTN2, AFF4, DPF3, PPIA, TENM4, MYBL1, SH3BP4, PTN, FRMD5, PDS5B, CHD2, BNIP3L, HMGN2, NUCKS1, CACNG4, PLEKHH2, ADM, XRCC2, SMC4, NAV2, FGFR1, ACTB, MAP4K5, CNKSR3, BMAL1, INSIG2, NR3C2, RUNX1T1, RPS6KA3, ADK, PBK, CHL1, MND1, LMO7, WWTR1, BBX, FTH1, PDHX, HSP90AA1, PPARGC1A, COL4A2, PID1, DPYD, DLC1, BACE2, NEIL3, TEAD1, MAML3, PKN2, NPAS3, GALNT18, PRRX1, FRMD6, ONECUT1, TRIO, FAM110B, DUSP6, ELL2, NEDD4L, PUM1, UBL3, CHIC2, PDGFC, APBB2, LIN9, HBP1, JUN, NR6A1, SOX5, ZSWIM8, PLOD2, DTL, SAMD4A, CDK5RAP2, LRPPRC, ILF3, MARCKS, GLUL, SLC1A3, TSHZ2, NPAS2, COL25A1, ST6GAL1, REPS1, PRICKLE2, HSPA5, IL1RAP, GAS2L3, CEP85L, NDRG1, ATP1A2, GRB10, PLCH1, COG6, TBCK, ARL15, TMOD1, COL6A2, VEGFA, LEF1, HNMT, CKAP2, KDM7A, PSMB7, RASSF8, SND1, DIAPH3, BAZ2B, CENPF, ARRDC3, DDAH1, RUNX1, MFHAS1, RAB3GAP1, SATB2, SBF2, BICD1, CLASP2, CDCA8, MYO1E, AHI1, ZNF106, COL6A1, E2F1, OS9, TMEM178B, F3, NFIA, BUB1, FOXO3, SYT1, PIAS1, EMP1, NRCAM, ARHGEF2, PDK1, MEIS1, UBE2E2, RPS8, LIFR, IMMP2L, CAMK2D, CDKN2A, CRYBG3, PDE1A, TNKS, LRRC4C, SCFD2, ACTN2, QKI, SASS6, APOE, SAT1, RERE, WLS, ADAM19, TENM2, TTK, MYO5C, JARID2, ZNF704, MON2, SGK3, PBX1, CCNT2, CALCRL, DENND2A, POLE, RFX7, MYBL2, HELZ, SPATS2L, MYCBP2, SMARCC1, WIPF2, KCNMA1, CLU, SPRY1, UST, ZNF423, EBF1, PLCL1, CHD7, FAP, PHYHIPL, ST7, REV3L, CENPO, SP100, ERO1B, WEE1, MYH9, HMBOX1, AZIN1, CUX1, ARL4C, CDK4, PTPRG, AHCYL1, TPCN1, MRPS6, KDM3A, ENY2, TROAP, ASPM, TMEM131, CAPN2, SORBS1, ZHX2, ATP8A1, TRIM22, JAKMIP2, PDE4DIP, MAP3K5, FHL1, ADGRB3, PAPOLA, GPM6A, PPP1R9A, COPA, IGFBP5, SUGP2, FAM13A, DPYSL3, SLC8A1, DSCAM, NUSAP1, ATP13A4, SEC31A, CDK19, DCC, TMSB4X, BCAR3, CNTNAP3B, RFX3, NRP2, SOX9, ROBO2, KCND2, SGSM2, FOXP2, STARD13, PRAG1, TNC, SLC2A3, THRA, CHODL, YY1, LSAMP, NSD2, CENPU, UHRF1, RASAL2, NDC80, ECT2, CCDC150, SMCHD1, CBFA2T2, NR3C1, GPSM2, MACROD2, ARHGAP5, LAPTM4B, HSP90AB1, PARP8, CDC42SE2, ENO1, ITFG1, E2F7, PGK1, AMD1, FUT9, ITPR2, ADGRL2, BMP2K, FOXM1, LYST, SEMA5B, ARHGAP26, ZNF462, RASGEF1B, GRHL1, PPP2R5A, COL5A3, CLSPN, RTN4, THRB, VAV3, CD44, EWSR1, ALDH1L1, IKBIP, RIMKLB, RBPMS, IFI44, POLA1, ELAVL2, P4HA1, ARHGEF28, RBMS1, PABPN1, NF1, DENND5A, ANXA2, PLCB1, EP300, RRM1, THOC2, SNX25, SPC24, ADGRA3, FMN2, ATP1B1, EIF2AK2, ACSL3, GPR158, ZNF608, EXO1, ZEB1, NAV1, DOCK10, PDE4D, GAB1, UBB, SLC25A13, IGF1R, WDR43, MPHOSPH9, KIF2A, UTY, IKZF2, ANK2, CCDC91, EVA1C, POU2F1, LGR4, SH3RF3, UBC, DTNA, ARIH1, NAALADL2, SOX4, MXI1, PTPRE, TCF4, ADAMTS6, RGS3, ACO2, NFIB, CPQ, AR, MYO6, PRKDC, KMT2E, LRBA, NAMPT, ZHX3, PRR11
Column: 41698_2022_294_MOESM3_ESM.xlsx-Supplementary_Table3-Unnamed_3
Caption: either a control (n = 2) or treatment (n = 2) group (Supplemental Table **1**)  Supplementary Tables 1-17

Genes (1448): TSC22D3, POU3F4, ZNF606, SCRT2, ZNF496, TSC22D1, FOXP2, LZTR1, RFXAP, FOXS1, PCGF6, ZNF740, RORC, ZKSCAN4, ZNF607, ZNF572, ZNF621, HOXA5, ZNF45, PAXBP1, GMEB1, ZNF318, ZFP1, NEUROG1, TCF7L1, XBP1, HDAC2, ZNF557, TBX10, IRX1, ZNF485, RXRB, CDX4, RLF, VENTX, ZNF100, ZFP3, ZNF26, MEIS2, ZNF684, ZMAT3, PBX2, BNC1, NEUROG3, ZNF331, ZNF771, MYF5, ZNF585A, ZKSCAN1, RBCK1, TLX1, ZNF699, EGR2, TFAP2C, HNF1A, UHRF1, NR1D1, ZNF17, FOXP3, FOXE3, TCEAL1, HOXB13, CTBP1, ZNF707, HMBOX1, FOXF2, HMG20A, SOX4, ZNF660, ZNF697, DLX6, NFATC2, OSR2, ZNF470, L3MBTL4, TBX5, RORA, NKX6-2, RXRG, ZNF490, ZNF221, ZNF611, L3MBTL1, ELF3, HOXC9, PROX2, ZNF14, REL, AFF1, FOS, ZFP69, STAT3, MEF2D, KLF12, OVOL2, EGR3, TWIST2, ZNF471, ZNF148, GSX1, TUB, TAF12, TCF15, ASH1L, GATA4, NHLH1, ZNF415, ZNF132, PLAGL2, BCL11A, ZNF324, LMX1B, ZNF32, ZNF445, SLC2A4RG, KLF7, ZNF217, ZNF24, ONECUT1, HMX3, RAX, RUNX3, ZBTB3, HOXB1, ZNF23, ZIC5, CITED2, CEBPA, ZC3H8, ID3, ZNF589, PROX1, CEBPB, ASCL1, ZNF692, FOXA2, NFIX, HOXC6, ZNF92, ZBTB2, SPI1, MAFK, ZFHX2, SOX17, ZNF343, SP140, BRD8, HEY1, YBX1, TLX3, TAF5L, ZNF608, SP110, ZNF491, ZNF610, ERG, VDR, AFF3, BATF, KLF17, CREB5, MITF, ZNF283, TCF7, MYBL2, BARHL1, ZNF587, LMO4, TBX20, SOX5, PATZ1, TEAD2, YEATS4, GLMP, ZNF57, ARID5B, IRX3, KLF5, ZNF44, PRDM5, ZNF687, ZNF418, RFX3, TAL2, RB1, ZNF417, LHX6, ZSCAN32, POU3F3, ATF6B, FOXP1, FOXO4, CEBPD, ZFAT, ZNF436, ZNF554, ZBTB37, FOXD4L1, ZNF708, EBF4, FUBP1, EP300, ZNF302, PREB, HMX2, BATF3, ZNF474, SCAND1, YBX3, ZNF7, ZNF382, KDM5A, IRF3, ZNF177, ZNF211, NFYB, ZNF592, TCFL5, BBX, MYOD1, BARX2, ESRRA, LHX8, TCF21, SMAD9, ZNF713, BSX, FOXO3, ENO1, ZNF548, HMGB1, CUX2, UBN1, VAX2, BARX1, SCRT1, ZBTB40, ZSCAN10, MLX, ZNF461, MSX1, ZNF629, DPF1, ZBTB7A, ZNF311, PAX9, ZIC4, ZNF497, DMRT2, ZNF654, ZNF839, ZNF202, HOXB7, MIER1, DMRTB1, HNF4A, HIF3A, CERS2, IRF9, LBX2, KLF6, HOXC8, ZNF296, IKZF2, TP63, TSHZ2, SP3, CBLL2, MNX1, SKI, ZNF397, SATB1, ZNF583, HOXC12, IKZF3, ZIC1, SOX14, ESR1, ZNF329, PTTG1, PAX2, GLI2, SMAD4, EZH2, DR1, ZNF181, ZNF502, RCOR2, ZNF154, ZNF85, SNAI2, ZNF282, IKZF5, ZBTB4, NOLC1, ZNF721, ZNF830, NEUROD4, SALL1, ZNF18, ZNF599, ZBTB17, RARB, PAX1, ATF2, ALX1, TRIM28, MLLT3, FOXF1, HOXB9, KLF13, ZNF430, ZNF365, ZXDA, MIXL1, HOXC4, INSM1, ZNF438, FOXO1, SRY, ZNF639, MNT, TFCP2, FOXG1, CDKN2A, EBF3, ZNF616, BHLHE40, DDIT3, ZNF34, ZBTB10, GRHL3, ZFP57, NR1H2, MAFG, ZNF783, MYCL, CNOT8, SKIL, POU5F1B, SIX3, ZNF662, SNAI1, RBPJL, ZSCAN23, TBX21, SKOR1, OTX1, ZNF408, KLF11, PRDM1, ARHGAP35, ZNF182, NKRF, THRB, ZNF226, NFIL3, ZBTB34, BCL6, STAT5A, E4F1, SUPT6H, ZNF354B, ZNF248, GSX2, NKX3-2, ZNF426, MAFA, MAEL, NFE2L3, KLF1, ZBTB9, SP9, RAX2, ZNF142, OVOL1, SNAPC4, HNRNPAB, ZNF689, CREB3L4, HOXC11, ZSCAN29, SATB2, POU6F1, ZNF394, FOXR1, LCOR, NR1H3, ZNF195, ZNF304, LCORL, IRF5, CASZ1, TFCP2L1, HSF4, NKX2-2, ZNF184, NRF1, SALL2, ZNF433, E2F1, FOXL2, ZNF232, ZNF530, BHLHA15, AEBP2, UNCX, FOXN4, RUNX1T1, ZNF41, SALL4, FOXP4, POU2F1, MYT1L, TEF, ZNF74, ZNF556, GLIS3, ZNF276, ST18, ZNF823, TEAD3, MEOX2, ZNF197, SCML1, ZNF431, TFE3, TCF4, DACH2, CIZ1, FIGLA, TAF4B, CREBL2, ASCL4, RCOR3, LMX1A, CAMTA1, THRA, TBX15, RFX8, BCL11B, HOXD1, MYOG, JUND, NR2C1, HOXC5, ZNF569, FOXD4L3, ZNFX1, EN1, MSC, ZNF532, MKX, ZBTB14, NFIC, ELK1, MTA1, ZNF653, ZNF440, ZNF706, FOXD4, CDX2, ESR2, MAZ, EVX1, FOXD1, ZNF576, PCGF2, DEAF1, ZNF300, FOXE1, ZFP42, ZNF143, NR1H4, TSC22D4, ZNF16, ZGLP1, ZNF785, PRRX1, IRF1, ZNF561, BMP2, GPN1, MLLT10, HOXA6, ZNF521, CERS4, ZNF579, ZNF80, VSX2, TCF25, ZNF667, ZNF233, ZNF560, EZH1, IRX6, ZNF222, ZNF620, SOX9, POU1F1, OLIG3, HES7, NR1I2, STAT6, ZNF559, ZNF423, CSRNP3, PAX8, FBXW7, TAF1B, ZFHX3, CREM, ZNF501, CEBPE, ZNF250, ZSCAN25, KLF8, ZNF593, AR, RCAN1, RUNX2, ZNF354C, NEUROD1, TFDP3, DLX5, ZBTB48, MECOM, MYF6, DBP, ARNT, IRF8, ZFP64, TP73, E2F5, GRHL2, MEIS1, CREBRF, E2F4, ZNF546, ZNF281, HMGA1, BNC2, FOXC2, DLX4, ZHX2, ZNF506, HDX, SP1, GCFC2, SMAD2, HES5, ATF5, NFRKB, ESX1, ZNF90, ASCL3, DPRX, ZFP36L2, SIX5, TFAP2B, MTA2, PBX3, ZNF727, FIZ1, ZNF76, MAFB, GATA6, ELF4, PRDM4, PRDM2, ZNF468, ZNF665, ANKRD30A, NKX2-4, HOXB8, E2F6, DMRTA2, ZNF333, ZNF597, ANHX, ATF6, NKX3-1, SOX11, ZNF680, ZNF875, SP6, TAF4, ZNF235, NKX6-1, KLF16, TCF19, BCL6B, AATF, SCAND3, BTAF1, RARG, CTNNB1, ETV6, ZNF268, RORB, TEAD4, WT1, TBR1, ZNF672, NPAS4, ZNF70, MYT1, REXO4, NR2F6, MYCN, ZSCAN1, ISL2, CTCF, CSRNP2, TP53, GTF2H3, SPEN, OLIG2, HIVEP2, BMAL1, PHTF1, SIN3A, EGR4, GLI1, PHOX2B, SLC26A3, GLI3, TOE1, CBL, PAX4, ADNP, ZNF510, ZNF83, ZNF230, ETS1, KLF9, ETV2, TAF6, PHF20, TBX2, USF1, LYL1, NEUROD6, SPIB, BUD31, NFATC3, JUNB, HOXA11, GSC, POU5F1, ATF4, HOXB6, MSRB2, ATF7, ZNF596, HBP1, ZNF425, ZNF526, HELT, CBFA2T3, NKX2-8, ZNF574, PRDM7, FOXQ1, MAFF, ZNF266, ZSCAN21, LBX1, ZXDC, ZFP30, HOXD12, ZSCAN18, HINFP, HOXA2, RELA, GON4L, RHOXF2, CREBBP, ZNF627, ZNF136, ADNP2, SNAPC2, HEYL, ZXDB, SPDEF, ZNF500, TBX19, KMT2A, SOX12, AFF4, ZNF449, ZNF652, ZNF549, PRDM15, ZNF140, ZNF749, HMGB2, SIM2, NME1-NME2, FOXH1, PKNOX2, MSX2, POU3F1, ZNF385D, GTF2H4, ARNT2, IRX2, ZNF503, ZNF462, TMEM229A, ZSCAN5B, PHF1, NR4A3, SIX1, HCFC1, PAX6, ZFP2, ZNF562, PDX1, SRF, ZNF335, ZNF669, LHX4, ZNF48, FOXA1, BCL3, ZNF573, HSF2, SOX3, ZNF648, POU4F1, ZNF750, CREB3L2, SNAPC5, ESRRB, ZNF584, ASCL2, ZNF284, LZTS1, ZNF619, MLLT1, NANOG, HOXA1, BLZF1, SIX2, SOHLH1, SP140L, SOX6, NR3C2, ZNF536, WIZ, PURB, CUX1, SHOX2, NKX2-1, TBX6, ZNF513, EGR1, CTCFL, TFEB, OLIG1, ZKSCAN8, ZNF613, ZBTB38, HAND1, MEF2B, ZNF277, ZHX1, ARID4A, MAX, ZNF566, SUPT4H1, ZBTB8A, ZNF256, POU6F2, STAT5B, STAT1, PAX5, HOXB2, LEF1, TCF7L2, CARF, AIRE, MESP1, ZFP28, TFAP2A, HIF1A, E2F3, RUNX1, HCLS1, NR0B2, EBF1, FEV, UBP1, ZNF134, FOXA3, GATA1, PROP1, ZNF180, TAF10, RFX4, GPBP1, NFATC1, ZNF322, ZNF439, ZNF213, HOXA3, ZNF320, ZBTB7B, ZBTB20, FOXI1, ZNF473, TULP4, ZNF480, ZIK1, SOX18, LHX3, ESRRG, MTA3, ZFP14, USF2, ID1, ZNF385B, PRRX2, PBX1, ETV5, ZBTB25, DMRT1, TEAD1, ZNF93, ZNF644, ZNF704, ZNF568, CDX1, POU2F3, ZNF337, ZNF280C, FOXC1, IKZF4, SMAD5, SPIC, ZNF582, VEZF1, ZNF267, NFE2L2, ZNF117, SP5, ZFP82, ZSCAN16, DBX2, ZSCAN5A, ALX4, NFXL1, GFI1, ZNF695, ZNF609, PGR, PBX4, PAX7, FOSL2, RFX2, ATOH1, CREBZF, ZNF444, E2F8, ZNF777, ZNF614, HOXA4, SIX4, PLAG1, INSM2, ZNF223, ZNF33A, ZNF91, ZNF215, PRDM16, ZNF580, E2F2, OTX2, ZNF385A, ZNF264, ZNF107, TBX1, MXD4, TWIST1, DPF2, CERS3, RNF4, STAT4, GABPA, CNOT7, ZNF254, CREB1, MIDEAS, SP7, PRDM9, NR1I3, POU2F2, KLF10, ZNF649, SLC30A9, ZNF200, RCOR1, ZBTB6, TGIF2, ZNF679, KLF3, MEIS3, RERE, KLF15, HOXD10, ZNF160, KDM5B, NR4A1, SIX6, ZNF586, ELF1, ZFP91, ZNF552, SREBF1, ZNF141, MTF1, POU4F3, GATAD2B, NFYA, DMRTC2, ONECUT3, CREB3, SOX15, ZNF677, TSHZ1, ZBTB49, NOTCH1, ZFPM2, E2F7, ERF, OSR1, HOXA7, SMAD1, ZNF25, DLX3, ZNF624, ZNF565, ZBTB39, MIER3, ZSCAN4, FOXR2, NFKB2, BMAL2, AEBP1, PAWR, ZNF600, BACH2, ZNF746, PRDM12, SMAD6, ZNF157, ZNF71, ZBTB7C, ZNF367, PAX3, CSRNP1, ZNF354A, HES4, LHX2, TADA2A, ZNF273, MEF2C, ETV3L, HOXB4, ZNF236, NRL, PRDM13, ZNF286A, ZNF664, ZNF3, ZNF398, CAMTA2, MXD1, CEBPZ, ZBTB35, TBX3, HSF1, EDF1, MXD3, RARA, ZIM3, TAF7, ZNF517, PTF1A, ZNF135, GSC2, TFEC, MLXIPL, DMRTA1, ZNF22, ZNF544, PHF5A, MYC, ZNF691, ZNF563, ZNF714, ZNF700, ZNF19, CBFB, ZBTB45, GCM1, SOX1, ATF3, ZBTB47, TBPL2, ELK3, LHX9, GRHL1, ZFY, NFKB1, BARHL2, PITX3, TRIM25, HES1, FOSL1, NANOGNB, NR2F2, RFX1, ZEB2, ZNF84, GAS7, CNBP, ZNF410, NKX6-3, ZNF319, ZNF703, ZNF30, ETS2, ZNF524, HES2, ZNF555, HES6, TADA3, ISX, ZNF334, ZKSCAN3, ZNF626, ZNF655, ZNF605, ZNF454, ZNF747, ZNF623, TBX22, OTP, TPRX1, IRX4, ELF5, TRERF1, MMP14, IRX5, GMEB2, CLOCK, MAF, ZNF287, ZNF581, GATAD1, ZNF165, ZNF575, NR2F1, ZNF467, NFIB, SCMH1, FOXJ2, ZNF558, GATAD2A, ZNF75A, HIVEP1, ZNF133, PKNOX1, GLIS1, ZNF681, CBFA2T2, ZBTB22, NPAS1, HSF5, MEOX1, ZFP69B, PPARA, EMX2, ZBTB11, ZFX, RHOXF1, MECP2, TCF20, KDM1A, GTF2IRD1, ZSCAN9, ZNF443, ZNF395, TBX18, ZBTB43, NFIA, ZNF641, ZNF219, TCF3, ZNF280D, ZBTB46, MSL3, JAZF1, ZNF33B, ZNF274, ZBTB41, HLF, HOXC13, PHOX2A, JUN, NR6A1, TBX4, MESP2, ZNF507, ZNF383, ZNF384, HIVEP3, HNF4G, TFAP2D, TFAM, ZNF212, BACH1, MYPOP, ZNF460, ZNF208, WNT5A, ZNF711, ZBTB32, ZHX3, ZNF124, ZNF239, ZNF189, ZNF483, NCOR1, EHF, FOXJ1, RXRA, HOXD9, NFYC, ZNF12, FOXD3, ZNF543, MYB, TFDP2, HMG20B, YY1, ZNF37A, ZNF682, GBX2, SMAD3, EVX2, ZNF671, HLX, NR3C1, ZNF257, ZNF35, NR2C2, FOXL1, HEY2, ATOH7, ZFHX4, ZNF366, PGBD1, DMTF1, ONECUT2, ZBTB33, SMAD7, FOXK2, ZNF169, RFX5, HOXB5, HOXA10, ZNF547, HOXD4, ZBTB16, ALX3, PRDM10, ZNF101, SOX30, ZKSCAN7, ZNF701, ZKSCAN2, ZRANB2, ZNF571, CIRSR, ZNF493, TRIM29, NHLH2, RREB1, ZNF441, NR5A1, LHX1, ZNF358, SNAI3, GLIS2, KLF2, CIC, FOSB, TLX2, NR5A2, ETV1, ZNF519, BHLHE41, ZNF341, RHOXF2B, SP8, PFDN1, ZSCAN30, IRF2, TFAP2E, CREB3L1, HOXD3, TSC22D2, ZSCAN20, NPAS2, SP2, TFAP4, TSHZ3, ZSCAN2, ZNF529, GZF1, ZNF280A, PRDM8, HOXD8, ZNF442, TRIM22, HOXD13, KLF4, NFE2L1, NEUROD2, FLI1, NSD2, SREBF2, PRDM6, ZKSCAN5, ZNF263, GABPB1, ZNF20, ZNF112, ZNF675, FOXB1, ZNF622, ZBTB21, CREB3L3, EOMES, STRN3, EN2, IKZF1, ZNF683, ZFPM1, FOXJ3, JDP2, ZNF326, RFXANK, TBXT, ZNF347, ZNF710, MYRF, UBTF, POU4F2, DLX1, HHEX, ZNF207, SP4, HOPX, GFI1B, ZNF317, EMX1, MZF1, SOX7, NKX2-5, RBPJ, NFATC4, ZNF43, HOXA9, ZNF114, VAV1, ZSCAN31, GATA5, HOMEZ, ZBTB26, TARDBP, ZIC3, NR1D2, ZFP36L1, GATA3, ZNF577, ARX, PA2G4, TAF13, ZNF79, ZNF292, ZBTB12, ZNF540, TAF5, NFAT5, CERS5, TAL1, GCM2, FOXN1, SOX13, MGA, ZFP62, ZNF155, ZEB1, BCLAF1, ID2, KAT7, HIRA, CRX, IFI16, ZNF396, ZNF511, ZNF484, ZNF28, SIM1, ZNF174, TCF12, ZNF446, ATF1, ZNF696, FOXM1, PHB2, ZNF615, MBD1, IRF7, GTF2I, SCML2, LHX5, NR2E1, HOXC10, ZBTB1, NPAT, ARID3A, MEF2A, IRF6, ELK4, ZNF618, HIC1, RBAK, FOXN2, HDAC1, ISL1, ZNF514, ZSCAN22, PPARG, HR, HOXB3, ZBTB5, NFE2, PEG3, DMRT3, MYBL1, CITED1, SOX2, ZNF451, IRF4, FAM170A, NOTO, TRPS1, PITX1, MYNN, ETV7, VSX1, TFDP1, ZNF416, ZNF77, SOX21, NOCT, KCMF1, SOX10, ZGPAT, HIC2, ZBTB44, HAND2, ZNF75D, ZIC2, HESX1, NKX2-3, TGIF1, SOX8, DLX2, MXI1, PLAGL1, ZZZ3, ARGFX, ZBTB24, CEBPG, TGIF2LX, BHLHE22, CERS6, NR4A2, ZBTB18, FOXD2, PITX2, PPARD, ZNF251, EPAS1, HMX1, ZNF419, ZNF175, ETV3, CAPN15, ZNF527, ZNF69, DUXA, ZBED4, NR0B1, HOXA13, ZNF205, TGIF2LY, HNF1B, ZNF567, ZNF407, NFX1, TBP, ZNF668, GATA2, CXXC1, STAT2, ZNF121, AHR, VAX1, ZNF146, ZNF570, ZNF214, REST, BATF2, ZFP37, ZNF646, ZNF138, ELF2, HOXD11, DRAP1, PRDM14, RELB, CDC5L, POU3F2, FOXN3, ZNF414, GBX1, DMBX1, ZNF227, ETV4, ZNF420, ZNF81
Column: 41698_2022_294_MOESM3_ESM.xlsx-Supplementary_Table5-Supplementary_Table_5_Comparison_of_regulon_TFs_and_CRISPR-Cas9_knock-out_screen_of_1_445_TFs_and_the_overlap_with_gbmSYGNAL_network
Caption: either a control (n = 2) or treatment (n = 2) group (Supplemental Table **1**)  Supplementary Tables 1-17

Genes (7): RORA, EBF1, ZEB1, RUNX1, TCF4, AR, TEAD1
Column: 41698_2022_294_MOESM3_ESM.xlsx-Supplementary_Table9-Unnamed_1
Caption: either a control (n = 2) or treatment (n = 2) group (Supplemental Table **1**)  Supplementary Tables 1-17

Genes (739): NCAM1, NFIB, COBL, USP9X, KIF26B, ZRANB3, RNF180, MSRA, TSPAN31, PDZD2, PMP2, DOCK3, FRMD5, TIAM1, HIP1, NCOA1, SGO2, DAB1, COLGALT2, PHACTR1, KCNE4, AUTS2, LRRTM3, CALD1, TMEM117, ADGRL3, GPR158, ANKS1A, NR2F1, ZNF521, LAMB1, EXOC6B, IL1RAPL1, CRB1, MAP1B, ROBO1, GRAMD2B, NPAS3, PTN, TNC, MAML2, IL1RAP, PPP3CA, DENND2B, FAP, MAMLD1, DST, ZFAND6, DISC1, SYT1, MPHOSPH9, PPP2R2B, NLN, RAP1GDS1, NCOR2, RPS6KA3, TMTC2, FOXP2, LRRN3, PLEKHA5, ZNF804A, NETO2, LDB2, TENM1, SON, EPB41L4A, NIBAN1, NPAS2, PTPRA, SEMA3E, KANSL1L, COL5A2, GRIA3, FOXP1, FZD3, TPTEP2-CSNK1E, ZDHHC14, UBL3, GPD2, SOX6, STK32A, PID1, POSTN, PDGFC, DLG1, CENPK, LDLRAD4, NAV1, DYNC1I1, ADAMTS6, JAKMIP2, CACHD1, KIF4A, ADCY8, SPIDR, UNC80, CKAP5, ARHGEF4, CENPF, SPTAN1, ASTN1, WDR43, EPHA3, COL6A2, BCAT1, BAZ2B, NALF1, IGFBP5, GRIK2, KCNQ3, RASAL2, NR3C2, AKT3, GLI3, TNRC6A, TBCK, SNX25, EXOC4, HDAC9, ASTN2, MAST4, NHSL1, SND1, POLQ, TCF4, ITPR2, R3HDM1, ARAP2, PDK1, LONRF2, COL27A1, SERINC5, ENAH, LHFPL3, THSD7A, MEOX2, GBE1, MEST, FTO, MAPK10, FAT3, BARD1, PITPNB, ARL15, NDRG1, PRSS12, CDH2, PHF14, SACS, CSRNP3, PKP4, KCNH7, MRPS6, MARK1, PLEKHA7, CNTNAP3B, CTNND2, SDCCAG8, PSD3, COL25A1, ADGRV1, AK4, PDE1A, NCAM2, KCND2, KANK1, PRIM2, RALYL, PGK1, ADK, KIRREL3, CHI3L1, CTTNBP2, FMNL3, PIK3C2A, KCNQ5, PDE4D, CCDC80, EPHA5, CDH10, JMJD1C, SNTG1, ZMYND8, MBD5, GULP1, DCLK1, TNKS, CHL1, DPYD, SEMA3A, PCDH7, RASA1, MCC, EHBP1, AQP4, MMS22L, NOS1AP, NFIA, CLASP1, PAM, CNTN1, CIT, ZNF608, GFAP, NSD2, MAP2, SLC35F1, SH3RF3, SLC1A3, PGAP1, NAALADL2, ATXN1, IFI44L, NAIP, STK33, CARMIL1, SEMA5A, PCDH9, PLCL1, KAT2B, PHIP, CEP192, SOX5, MAP3K5, RAPGEF5, UTY, DOK5, BACH2, KIF18A, FYN, FHOD3, TMEM108, STXBP5L, PROM1, XRCC2, CCDC91, TUSC3, ZNF385D, FNDC3B, PUM1, SCFD2, VMP1, MED12L, ROCK2, SDK1, RIPOR2, EGF, SH3D19, PHLPP1, DNM3, CEP85L, WWOX, DLGAP1, ATP11C, SGIP1, HNMT, BBX, SRGAP1, MAGI1, GRIA4, SLC24A3, RAD51B, TTC28, CNKSR2, MTCL2, TENM4, NTRK3, PITPNC1, ATRX, FRMD4A, TBL1X, OSBPL6, HS6ST2, APC, AHCYL2, LAMC1, CUX1, RAB27B, DLG2, SLC2A13, NTM, SPATS2L, AKAP7, CAMK2D, ELP4, CDC42BPA, NR6A1, TMEM178A, SCD5, SIPA1L2, DOCK10, XKR6, FBXL17, GSTCD, BAALC, CD44, IGF2BP3, NLGN4Y, NCKAP5, PTPRO, LHFPL2, AGTPBP1, FBXL7, ITFG1, TMEM178B, LARGE1, GPSM2, RASSF8, PTCHD1, CENPE, LRRTM4, KCNIP1, LGR4, SYN3, LAMA1, EIF4G3, GPM6A, ZNF43, ADAMTS9, MECOM, FBXW7, FREM2, GPC6, KDM4C, PTPRJ, PDE3A, PDGFRA, COBLL1, MSI2, GAS2L3, SEZ6L, IMMP2L, TENM3, AFF3, SMC4, RBFOX1, FBXL5, NLGN1, DPYSL2, PTPRG, MYCN, PSMA1, STAC, AGMO, SLC4A10, KLHL4, CELF2, CHD7, ASPM, PUS7, CHD9, PBX3, UST, TJP1, FMN2, CADM2, NBEA, ERC2, FOXJ3, NOVA1, KCNIP4, SMYD3, SLC4A4, TENM2, LYST, GAP43, EZH2, ATP13A4, SCN1A, FLNA, NAV3, SLC25A12, FRYL, TRIM9, GPM6B, EGFR, MEIS1, ANK3, PIR, GRM7, AKAP6, CDK14, CNTLN, ZMYM2, ASAP1, GRID2, PDE3B, TNIK, MYO1E, SEMA6D, CLIP2, PDE7B, DCC, CACNA1A, RFX3, OXR1, TOX, LSAMP, MMP16, PAXBP1, EPN2, CHST11, JAZF1, CHODL, CHIC2, SMS, FAF1, ZIC1, TLK1, FUT9, MAP4K3, AGAP1, CDK5RAP2, PAK3, ANOS1, CNOT2, NRXN1, KDM6A, PEAK1, TTC3, CYRIA, CSTPP1, ZNF609, SCMH1, A2M, RBFOX2, UBR3, LIFR, LRPPRC, PDLIM5, DDX1, BRIP1, PREX2, ARIH1, SIPA1L3, CDKN2A, GRIA2, EFNA5, TEAD1, NBAS, ACSS3, RFX4, PUM2, CPNE4, CCDC34, LTBP1, ECT2, MPPED2, BRINP3, MAGI3, NEDD4L, RTN4, EML4, RAPGEF4, GRB10, SMC5, SPRED2, ZCCHC7, CENPP, EXTL3, CDH6, DIP2B, STARD13, TENT5A, CSMD1, ADAMTS12, ZBTB20, PRUNE2, TFPI, PPFIBP1, CREB5, DIAPH3, ADAM12, CDC42SE2, RFC3, THRB, CALCRL, TIAM2, RORA, PDE4B, PTPRK, NPNT, KIAA1217, TSFM, SEC61G, POLA1, SOBP, APOLD1, ANK2, EPB41, FIGN, TOP2A, FMNL2, DCLK2, LHFPL6, SNCAIP, BACE2, BNC2, PLCB1, QSER1, KCNS3, CDK6, CACNB2, NNT, DDAH1, ANKIB1, BUB1, PRKN, TRPS1, TANC1, IGF1R, SHROOM3, ARHGAP29, BMPR1B, ZFPM2, LRATD1, LRRC4C, C3orf70, DIAPH2, PTPRZ1, ALCAM, THOC2, WWTR1, SLC8A1, CASK, R3HDM2, VAV3, NLK, RNF130, NCAN, GNAQ, CTDSP2, NLGN4X, ANKUB1, GAREM1, TSHZ2, WSB1, UBE2E2, SPC25, DPYSL3, ZHX3, NEBL, LAMA2, SLC38A1, NOL4, CRACD, BMPR1A, ATP2B1, KIF21A, XPO1, ARID1B, TRPM3, SSH2, ROBO2, TBL1XR1, VEGFA, WDR49, QKI, WLS, BBS9, FANCI, PDSS2, CHN1, SAMD4A, AFG2A, MOB3B, PLXDC2, TMEM132C, EYA1, KCNMA1, NETO1, EBF1, MAGI2, DENND2A, GPHN, CCDC18, PLCB4, GRIK1, EEPD1, SCN3A, CCDC102B, FAM184A, SUGP2, CPED1, DCTN2, SLC9A9, SETBP1, NKAIN3, PARD3B, DPP6, PARD3, PPM1E, ZFHX4, MRC2, TAOK3, MYO9B, FAM168A, LPP, ARSJ, CORO2B, RSRC1, APBA1, ADAM19, PCSK5, GLCCI1, FGD4, NDUFAF2, RUNX1, ADAMTS18, ST8SIA1, FRMD4B, KHDRBS3, RIMKLB, AKAP12, KMT2C, SPARCL1, NRCAM, FGF14, LRP1B, XRCC5, DGKB, CCDC88A, SORBS2, FNBP1, OSBPL10, PTK2, PHYHIPL, ZNF804B, CMSS1, CPEB4, SCLT1, PTPRD, ANXA2, ADGRB3, HP1BP3, UNC5C, PCNX2, CNKSR3, REV3L, TSPAN5, ANGPT1, RORB, SHROOM4, RERGL, CLIP4, CPE, TMTC1, PRICKLE2, ANKFN1, ADAM9, CHRM3, ADGRL2, COL4A5, MICAL3, DHRSX, NXPH1, RB1, ENO1, DGKI, ZEB1, ERC1, TCF12, TSPAN9, CEP112, KLHL13, STAG1, PGM5, SSBP2, CDH20, RABGAP1L, PRAG1, RBM33, KALRN, AKAP9, ESRRG, ANLN, CDHR3, ANKRD44, KIF1B, PRRX1, SBF2, MYO5C, BICD1, DOCK4, SLC1A2, BIRC6, CAMTA1, DDX5, KIF14, KAZN, EPB41L2, DLC1, WDPCP, RNF19A, NAV2, ANKRD11, MID1, PHTF2, TOX3, TAPT1, DENND5B, DTNA, MAML3, SPATA6, CADM1, UBE2E3, LDLRAD3, CKB, PRKCA, PRKCE, ADCY2, RLF, GLIS3, ROR1, RYR3, ARHGAP26, TCF7L1, RERE, SUPT3H, MAP2K5, GABRB1, ATRNL1, IFI44, CTNNA2, LRRN1, SLC2A3, OS9, TANC2, WDFY3, CLASP2, VCAN, TRIO, PCCA, L3MBTL4, SATB2, TRMT9B, PPP1R9A, LCORL, PDE4DIP
Column: 41698_2022_294_MOESM3_ESM.xlsx-Supplementary_Table12-Supplementary_Table_12_Differentially_expressed_genes_DEGs_in_SNN_clusters_identifed_in_UW7_PDX_tumor_cells
Caption: either a control (n = 2) or treatment (n = 2) group (Supplemental Table **1**)  Supplementary Tables 1-17

Genes (52): MYBL1, NF1, EBF1, TEAD1, RORA, RFX3, THRA, E2F1, BDP1, IKZF2, PRRX1, ZEB1, FOXP1, RFX7, SOX9, FOXO3, MEIS1, HBP1, CUX1, EWSR1, E2F3, ZNF423, JUN, SOX4, THRB, E2F7, PBX1, HOXD11, BBX, ONECUT1, NR6A1, STAT1, NFIA, FOXJ3, TCF4, SOX5, BPTF, GRHL1, ZIC1, EP300, MEOX2, TCF7L1, SP100, RUNX1, YY1, HOXD10, RREB1, LEF1, AR, NR3C1, HMBOX1, MECOM
Column: 41698_2022_294_MOESM3_ESM.xlsx-Supplementary_Table15-Unnamed_1
Caption: either a control (n = 2) or treatment (n = 2) group (Supplemental Table **1**)  Supplementary Tables 1-17

Genes (43): MAPK10, CDK4, POLA1, XPO1, HDAC2, RRM1, PDE3B, PRKDC, PSMB7, PDE1A, KCND2, THRB, DPYD, FAP, TOP2A, NAMPT, CDK19, CHEK1, FGF1, VEGFA, PDK1, THRA, PDE4D, PDE8A, PPIA, TUBA1B, POLE, PDGFRA, DNMT1, AR, TNC, HSP90AB1, FGFR1, NR3C1, CD44, WEE1, IGF1R, HSP90AA1, ATP1A2, NR3C2, PDE3A, CDK6, TTK
Column: 41698_2022_294_MOESM3_ESM.xlsx-Supplementary_Table16-Supplementary_Table_16_Open_Targets_Results; 41698_2022_294_MOESM3_ESM.xlsx-Supplementary_Table16-Unnamed_1
Caption: either a control (n = 2) or treatment (n = 2) group (Supplemental Table **1**)  Supplementary Tables 1-17

Genes (127): SOX5, CHL1, PLOD2, PTCH1, PDE3A, DLG2, CPEB4, MAP7, FMN2, ARHGAP21, TTLL7, DPYD, CTDSP2, RORA, ZBTB20, CNTN1, MECOM, MAP2, LSAMP, PALLD, BMPR1B, GLIS3, CRB1, ZNF536, UNC5C, BMP7, PARD3B, C1orf21, ANKS1B, RAMP1, SLC24A3, R3HDM2, NAV3, EPB41L4A, THSD7A, MAN2A1, LRRN1, FRMD4B, EGFR, NFIA, LRRC4C, ASTN2, MID1, CLU, CADPS2, SLC7A11, PDE4DIP, PARD3, PIP4K2A, PLSCR4, CRACD, KCND2, DENND2A, SLC44A1, NEBL, IL1RAPL1, PTPRD, POU3F2, NPRL3, NMNAT3, GAB2, LRP1B, CALCRL, CDKN2A, PLEKHG1, NME7, PLEKHA5, DOCK10, RIC8B, TSPAN31, PTPRG, DTX3, CNN3, DOCK7, TEAD1, CTNNA3, MARK1, ZNF462, PRRX1, FMNL2, DSE, ZEB2, ATP13A4, GFAP, CTNNA2, RFX3, CHIC2, AHCYL2, THBS4, NRXN1, METTL15, NKAIN3, ADGRL3, TRIO, NAV2, RFX4, SEMA5A, PDE4B, MT3, NRCAM, CD44, ITGB8, YAP1, ST8SIA1, RGMA, MSI2, DOCK4, NEK11, SOX6, PHLPP1, PICALM, TNC, WDR6, PDE7B, UST, ROBO2, ANLN, GPM6A, CTNND2, FRMD5, PIK3R1, ELMO1, PTPRZ1, SHTN1, STK33, FRYL, SPARC
Column: 41698_2022_294_MOESM3_ESM.xlsx-Supplementary_Table17-Supplementary_Table_17_Differentially_expressed_genes_DEGs_in_UW7_recurrent_tumor_cells
Caption: either a control (n = 2) or treatment (n = 2) group (Supplemental Table **1**)  Supplementary Tables 1-17

Paper: PMC9360428
